Source: Rummagene, which extracts columns of genes from supplementary tables. Genes are given as human symbols even where the study used another organism, and not in the table's order.

Genes (481): TMEM212 SLC35D4 FGF5 XPO4 PRR5 PHLDA1 ADAM17 POTEI TAP1 GSTM2 CAGE1 SRD5A1 RDH16 PDE4DIP DENND4A MLLT3 KCNV1 DEGS2 HSPA6 DPP10 PDE10A CYP46A1 SPATA7 TMEM106B ZDHHC15 SYTL1 KDM6B ZNF471 LARS1 SATB1 NAV3 SYAP1 RGCC CNTRL MAB21L3 ANKRD26 KYNU ZSWIM6 PEAK3 CEP41 SNX9 PLEKHF1 SNIP1 TJP1 SMCHD1 EHBP1 TMED3 LMNA ZMAT1 SQSTM1 RDH11 RC3H2 EML4 LRRFIP1 LTB CCDC144A ORC4 ZNF714 ADAMTSL3 RAPGEF2 RASSF8 AGO2 LPAR4 TRAF3IP3 PEAK1 CD300E INO80C PPIP5K2 HSPD1 C11orf98 DNAJC10 PPIAL4G WFDC11 ING3 USP33 CYBA CYP2C9 ORC6 ISYNA1 AKR1B10 FCRL5 KIF20B CBLB SYNE2 ERVW-1 GADL1 SOX5 CD55 ELL2 CSRP2 PHACTR3 ANXA1 ZNF37A TRAF1 MRPL3 PYGL PLAC8 JCHAIN HTN1 TRAPPC3L NFU1 GRAP2 KCNE4 ADGRF1 TCTN1 WIPF1 TMEM120B ATP2B1 LRRC56 TIGD1 ACTA2 ZNF48 TMEM229B ITGB3BP CMC2 DCBLD2 ZNF695 OR7D2 SLC4A1AP C1orf74 SCRN3 AHR LINS1 COL28A1 CCPG1 P2RY11 RICTOR NHERF2 ASTN2 ADAM32 PLEKHA6 LILRB4 STARD8 PPM1M SLC5A5 MYC EZR POU5F2 TP63 XAF1 BEND6 BRAP STAT4 SCD5 IQCM SESN1 TMEM182 SPP2 BLOC1S6 AGPAT4 APOL4 MRNIP PPP1R18 PRR3 PAAF1 ARMCX4 FER RABGAP1L GLIPR1L2 CLEC4E GCC2 HSPH1 SPINK9 COL8A1 DCAF4 SGSM3 LAMA4 UBE2B POTEC ZNF774 DST CCDC90B PCDHA4 SUOX SDHC GNAQ SLC60A1 ZNF441 IL2RA PAQR8 SHPK SCART1 POTEE IL16 SHISA9 DNTTIP2 NNT IQCF3 FAM135B IL4R HECA FSIP2 CLIC1 PACRGL CCDC169 GPBP1 BTBD1 MECOM WIPF3 RORA HSP90B1 MOK ZC3HAV1 AHNAK A2M TBC1D32 CYSLTR1 BAG3 MRPS5 MPIG6B RAB3IP REL FAM107A DISP1 ARHGAP15 ARHGAP27 NKTR IL7R HBA1 GPM6A ABI3BP NINJ1 HTRA4 ZP2 VPS13B HS3ST1 ROBO2 CTSC IER5L ZNF93 MIA3 WDR48 DEFA5 CALB1 RSPRY1 CLEC2B GABRP SLCO1A2 NR3C1 PNKD MYLK3 TFPI TRIM4 HMOX2 EDEM1 C4orf17 TSEN34 ETNPPL B4GALNT2 BAZ1A APLF AP3B1 AKR1B15 CNDP2 THBS1 MARCHF6 ZSCAN30 FRYL XKR9 C2orf92 SIK3 CORIN EFHC1 SFT2D2 ZFAT DDX47 HOXB13 HTN3 TMEM45A LRRK1 TET2 DCTN6 NAPG KCNRG SHC4 TCAF2 SZT2 ANXA8L1 FARSB CRY1 LRRC37A3 CFAP54 TEX9 ELOC UGGT2 ATP9B RPAP2 MYORG XBP1 SPTLC3 KANTR SLC9A4 SULT1B1 FOXRED2 TNFRSF18 CPQ MCFD2 CIBAR2 NFIA SNX13 TLK2 MLIP NME7 CFLAR UGT8 IGFL4 RAD9A ARMC10 XRCC2 FBXO33 GPR183 CYP3A5 PLEKHA5 N4BP2L2 WDR41 PNMA8A CFAP69 SIT1 FBXO15 FAM124A SPC25 TTN PUS7L NPEPPS CPD CNOT6L RNF103 LSM2 DNAH5 GABPB1 ODF2L LPAR6 INSL6 RASEF RFX1 FAM228B BOLA2 GZMA ALG10B ARID4B SECISBP2L PTPN6 ZBTB10 C11orf58 UNC80 SYCP1 QTGAL CHML USP37 HSPA1A ZNF740 B3GAT1 SLC35E1 ZDHHC21 PIK3R1 GLDN MNS1 SHPRH SCGB3A2 CCL20 FBXO6 INTU ST6GALNAC2 LECT2 KIAA1328 SHOX ZNF480 BACH1 REPS1 RGR PATE2 DDHD1 HSP90AA1 RHOF DDX18 CHRM3 PRRC2C CKLF-CMTM1 APOBR SLC6A11 KCTD20 WDR47 MORC4 DHX33 HLA-DQA1 FYB2 FAM111B REG1A LCLAT1 WDPCP HYCC1 TTC6 CAMK4 DPP9 SASH3 NFKB2 CD40LG ABI3 NEDD4 FRK LAIR1 RORC PIM3 DHRS4L2 TNFRSF1A NFKB1 RAB9A REV3L SLC38A6 PPP1R15B POFUT3 POTEF INKA2 GPSM3 MCTP2 RTKN2 AMY1A BIRC3 GNG2 THEM4 CDK12 LATS1 CISH VLDLR CCR7 ACSM2B PAK1 SLFN12L G2E3 TRAF4 EPPIN ZNF267 TRNT1 TCP11L2 GLIPR1 TBC1D8B TBX3 TAPBP FAM241A GAB3 ADH4 MCPH1 SLAMF1 ABCC9 MIPOL1 ATP10B PELI1 SPIDR ASB4 ZC3H12D PARP15 NTNG1 SAT1 SOD2 STAT5B ULBP1 EEIG2 LEF1 KRCC1 PLOD2 SUN1 FRS3 EHMT2 MC2R EML3 MRPS18B GARIN1A TEX35 OPHN1 FAM107B UBXN7 TRIM73 BCO2 APLP2 RELB DUSP1 DENND2D PCSK5 ALPK1 PDE3B ARL4C
Column: uxad095_suppl_supplementary_table_s1.xlsx-CD4CD8αα-Differential_gene_expression_comparing_lamina_propria_to_intraepithelial_CD4CD8αα_T-cells_sorted_on_p-adjusted_value
Caption: Trm cells, although none of these genes have clear effector, regulatory, nor cytotoxic, functions (**Supplementary Table S1**)  Click here for additional data file

Genes (249): APOBEC3H KDM6B ZBED5 IL6R ARL4C PLAC8 ANXA1 TC2N TRIB1 PTGER2 TXK IER3 SKA1 EPHX2 IL21R SLC12A6 C11orf96 RNF122 GPR171 SORBS3 CCL4 PDE3B TRIB2 NKG7 SH2D1A EGR1 DHRS3 FCRL3 RNF145 NETO2 TIAM1 TMIGD2 ENTPD1 UGP2 IL18RAP LYSMD2 CD8A CHD7 TUBB2A BTLA MGAT5 SORL1 IL1R2 NDFIP2 TMCC3 TFRC PER1 CCL4L2 DDX47 FOS AHR DUSP5 IRF2BP2 LAYN MYBL1 HEATR6 KIT TYMP ANKRD28 USP36 TGFB1 SPATS2L SESN1 ADA2 GFPT2 NEU1 DSE GRAMD2B MARCHF3 PNP PABPC3 SELL MPZL2 ABCB1 KLRB1 METTL8 CD27 TSPAN5 SPRY1 IL2 IGFBP3 ERN1 CXCR4 ZFP36 MYADM PARP8 HLA-DRB3 TLK1 RTKN2 FOSB GOLGA3 NAMPT UXS1 ATF3 MSI2 ARHGEF7 CCR7 MTNAP1 CD38 TRPS1 GPR65 BANP MAST4 GCNT1 GZMA ACOT9 SLC4A10 CLIC5 DUSP8 TTN THBS1 ITGAE IL4R TNF FKBP2 EPAS1 WDR47 SESN3 XBP1 S100A11 ID2 HLA-DQB1 STAM HSPA1B CD300A RASGEF1B CCR4 TMEM71 IKZF2 BAIAP2 TUNAR ELAPOR1 STOM BHLHE40 TCF7 BEX3 F5 SARDH RRP12 SCML4 NBL1 ACP5 MAGEH1 JUN TNFRSF4 SPON1 CD69 IL2RA CASP1 VPS54 CAPG LIMA1 PLXDC1 PGGHG AKT3 GPR18 GK IL1R1 PELO ITGB2 LRRN3 UTRN TRAT1 SUSD5 CAMK4 PRG4 SAMHD1 TNFAIP3 PDE4D YAF2 ST6GALNAC2 SMIM3 NAB1 VIM PLIN3 IL7R CD244 ERI1 ZFP36L2 IKZF4 RPS27L ETV3 TIPARP CD96 QSOX1 TIGIT ITGA1 GSN ARID5B MRM2 KLF6 IVNS1ABP RRAS2 MID1IP1 LY75 IFNGR1 SOX4 REPS1 ADGRE5 SLC2A5 JAML CEBPD AUTS2 PDCD1 PRDM2 CD9 CD55 HSPA1A ITM2C TBC1D4 PTGER4 PTPRJ AMPD2 LDLRAD4 SYTL2 RELT UBE2F CCL20 PHACTR2 MGAT4A BAG3 BMF NEO1 NFKBIZ MPZL3 PMEPA1 CLEC2B NECTIN3 HSPA6 CCL5 ZWILCH FOXP3 HS3ST3B1 ATP13A3 GPR55 ICA1 CDKN2A CARD16 TOX2 CTLA4 VAV3 BLTP1 CYTH3 RGS2 FRMD4B TNFRSF9 BATF IL4I1 IL22
Column: uxad095_suppl_supplementary_table_s1.xlsx-IE_CD4CD8αα_vs_CD69high_Trm-Differential_gene_expression_comparing_intraepithelial_CD4CD8αα_T-cells_with_CD4_Trm_sorted_on_p-adjusted_value
Caption: Trm cells, although none of these genes have clear effector, regulatory, nor cytotoxic, functions (**Supplementary Table S1**)  Click here for additional data file

Genes (243): ADGRE5 TRAT1 LIMA1 CCR4 PLAC8 IL4R TUBB2A IL22 CAPG BAG3 AUTS2 REPS1 ATF3 LDLRAD4 SLC4A10 IGFBP3 TTN DUSP5 CD9 JUN LRRN3 NDFIP2 SLC12A6 CYTH3 AHR ICA1 CD96 CD38 DHRS3 WDR47 SESN1 NETO2 TNFAIP3 RELT MPZL3 HSPA1A PGGHG GOLGA3 JAML FRMD4B CASP1 TLK1 BANP DSE C11orf96 MARCHF3 CARD16 FOS IRF2BP2 FKBP2 TIPARP ETV3 F5 SAMHD1 METTL8 TGFB1 LAYN BATF GRAMD2B CD55 CCL20 BAIAP2 SELL NAB1 MYADM ITM2C TOX2 UGP2 RTKN2 S100A11 GK PLIN3 GSN GPR18 TRIB1 SORBS3 IL18RAP NFKBIZ ST6GALNAC2 PDE4D ERI1 ADA2 UTRN ZBED5 ARID5B TMIGD2 APOBEC3H TSPAN5 ITGA1 TNFRSF4 MSI2 SPRY1 PLXDC1 ACP5 CXCR4 UXS1 QSOX1 TUNAR SARDH PARP8 FCRL3 SMIM3 PER1 ENTPD1 STAM SPATS2L SESN3 SORL1 SH2D1A SCML4 RRAS2 TNFRSF9 TRPS1 KIT IFNGR1 CCL4L2 ATP13A3 CDKN2A ARL4C ITGAE MAGEH1 GPR171 FOXP3 HEATR6 VIM ANXA1 TYMP CD8A PDE3B AMPD2 DDX47 NEU1 NKG7 RRP12 CAMK4 GFPT2 PHACTR2 EPHX2 CD300A ITGB2 UBE2F TBC1D4 SPON1 VAV3 TFRC IL21R ARHGEF7 IKZF4 YAF2 MAST4 PTGER4 RASGEF1B GCNT1 LYSMD2 CCL4 NECTIN3 RGS2 SOX4 NAMPT TIAM1 TMEM71 PABPC3 HLA-DQB1 HS3ST3B1 SKA1 PELO ZFP36 CD27 CEBPD CCR7 IL4I1 STOM TC2N KLRB1 EPAS1 IL7R PTPRJ TMCC3 BLTP1 BTLA SYTL2 KLF6 PTGER2 ABCB1 BEX3 IL6R MRM2 IL1R1 IL1R2 XBP1 TIGIT IL2RA SUSD5 NEO1 FOSB ZWILCH ACOT9 RPS27L ERN1 ID2 EGR1 HSPA1B HSPA6 PRG4 SLC2A5 TXK CD69 TCF7 CLIC5 BMF GPR55 RNF122 PRDM2 PDCD1 MTNAP1 GPR65 CCL5 BHLHE40 RNF145 CTLA4 PMEPA1 MGAT4A LY75 KDM6B CLEC2B IKZF2 VPS54 IL2 THBS1 CHD7 PNP CD244 GZMA USP36 TRIB2 ANKRD28 IVNS1ABP MPZL2 ZFP36L2 MGAT5 MID1IP1 ELAPOR1 MYBL1
Column: uxad095_suppl_supplementary_table_s1.xlsx-IE_CD4CD8αα_vs_CD69high_Trm-Unnamed_1
Caption: Trm cells, although none of these genes have clear effector, regulatory, nor cytotoxic, functions (**Supplementary Table S1**)  Click here for additional data file

Genes (83): ARHGAP15 NEDD4 MRPL3 TMEM182 FER ZNF480 ATP10B FAM111B SP100 FRK ZNF471 ASB3 BTBD1 CNOT2 LRRK1 KYNU PARP15 BCAS1 USP33 WFDC11 FCRL5 SOD2 GCC2 ORC4 TRNT1 CTSC CENATAC COL28A1 NME7 ODF2L SFT2D2 SPIDR PEAK3 CYSLTR1 SYTL1 NNT ZDHHC15 ADAMTSL3 BLOC1S6 ZSCAN30 TCTN1 ACSL6 BCO2 C3 TMEM212 MED18 DNAJC10 FBXO15 NAV3 HTN3 PHIP TFPI DPYSL5 RSPRY1 CYP3A5 MPIG6B PCSK5 SPC25 PACRGL ADAM32 AP3B1 COPS7B CCPG1 REV3L RPAP2 IQCM ASTN2 RASEF MAB21L3 FGF5 SHPRH CCR7 POTEC VPS13B ARL6IP1 SPP2 SPTLC3 ABCF1 FBXO43 TBC1D8B UQCRB TRIM4 COL8A1
Column: uxad095_suppl_supplementary_table_s1.xlsx-LP_CD4CD8αα_vs_Treg-Differential_gene_expression_comparing_lamina_propria_CD4CD8αα_T-cells_with_Tregs_sorted_on_p-adjusted_value
Caption: Trm cells, although none of these genes have clear effector, regulatory, nor cytotoxic, functions (**Supplementary Table S1**)  Click here for additional data file

Genes (78): COL8A1 CYP3A5 DPYSL5 BTBD1 GCC2 FAM111B RSPRY1 CENATAC NAV3 PHIP NEDD4 FCRL5 NME7 FBXO15 ZDHHC15 TMEM182 KYNU TRNT1 WFDC11 ATP10B USP33 DNAJC10 RPAP2 COL28A1 SYTL1 ORC4 LRRK1 TCTN1 PARP15 ARHGAP15 ADAM32 FER VPS13B CTSC ADAMTSL3 IQCM SPTLC3 BCAS1 SPP2 ACSL6 SPIDR NNT CCPG1 MRPL3 PACRGL ZNF480 FBXO43 PCSK5 HTN3 ODF2L FGF5 CYSLTR1 ZSCAN30 C3 ZNF471 AP3B1 CCR7 CNOT2 TFPI ARL6IP1 ASTN2 RASEF MED18 MAB21L3 COPS7B FRK REV3L UQCRB POTEC SP100 TBC1D8B TRIM4 BLOC1S6 BCO2 PEAK3 SFT2D2 TMEM212 SHPRH
Column: uxad095_suppl_supplementary_table_s1.xlsx-LP_CD4CD8αα_vs_Treg-Unnamed_1
Caption: Trm cells, although none of these genes have clear effector, regulatory, nor cytotoxic, functions (**Supplementary Table S1**)  Click here for additional data file

Genes (748): MCL1 ID2 C1orf52 CCNT1 CCND3 HDLBP P2RY8 CD160 ZNF461 ZNF335 APOB PNMA1 GNL3 PDCL3 USP46 LTBR ELL ARID4A AVL9 TBC1D25 SMC1A HEG1 CLDN4 SBDS DUSP5 ZNF26 PRR3 UBAC2 CELF2 SERTAD1 ZNF511 OLFML2A UNC80 WWC1 DIDO1 PACRGL TP53INP2 OLFM4 TMEM123 ZNF154 ABHD18 ADGRE5 TP63 IGSF9 TNFRSF4 CD83 ABCA7 HSPA1B CEBPZ IER5L PAWR AZI2 CEP76 ZSWIM4 RBMX RHEB ZNF708 APOL3 ITGB2 AKAP10 KSR2 PSPH AFG3L2 RSBN1 PAQR7 TSC2 CEBPD IRAG2 USP24 PRMT9 TAP2 SLC35E1 MAN1A1 MYPN ARAF CCDC25 PPP6R3 SRD5A3 STMP1 EPHA10 IL6R CARMIL2 CST3 CAPN10 THOC1 MAP1S SRRM4 MTNAP1 KLRB1 MAB21L3 H1-10 GSDMD RALBP1 ARID4B ATF4 GPR55 ARHGEF7 TSTD2 KLHL20 STMN3 STOM CCHCR1 PIK3AP1 TMEM39A CDC42EP3 ADPGK LDLRAD4 TNFAIP3 PABPC3 ZDHHC15 YTHDF3 INPP4B DOCK10 LCOR KCNJ6 STAT4 DCXR MAP3K4 OSTF1 MBP ZRANB2 PPP3CC TNFRSF18 CPNE3 PRKD3 SP140 ABHD13 SUCLG2 PGRMC2 CD27 PDP2 ITGA4 STXBP5 AAK1 DCAF1 CSMD1 MYO9B TCTN2 INPPL1 CXADR CKLF JAML MAP4 TNRC6C IL31RA POLR1G TENM4 HMGN3 ZBTB7A IL4I1 RNH1 FOXO3 ITSN2 SCYL3 MYO10 PHC1 IFT81 CUL5 CDC50A TBC1D23 PPIG FBXW7 SCML4 SGPP1 ADAM8 GABPA BACE1 PEX5L NR3C1 GOLGA4 CYTH3 RALGAPA1 PDXDC1 NPIPA1 EGR1 MLF1 GFPT2 VPS26A NDUFA6 POPDC2 EXOC8 TIGIT NFKBIZ P4HA1 THEMIS PLCB2 C16orf95 ANKRD28 NUP42 ZNF217 SLC4A10 SMNDC1 BDH1 DNAJC19 NBN SDAD1 SPINK1 NIN PTPN4 APOBR ZBTB21 CD300E MRPL47 ZNF382 WWOX DUSP1 SLC60A1 PPRC1 HCFC1 ITPRIP SKIC2 PLEKHA6 KRT18 ZFAND2A PPP1R3B DMTF1 IRGQ COL5A1 LRMDA FER AKIP1 DEFA6 CD69 MISP TRAK2 TOP1 RGS2 ABI3 YPEL5 EGFL8 L3MBTL4 DNAJC1 CDK17 KCNN3 POLR3E SMAD7 BAIAP2 PTBP3 BCL11B M6PR DNPEP RPH3A RHNO1 PTK2B CAMK4 RASSF1 PIP4K2A CEBPB TBX3 GPR171 DUSP8 TTC28 TMEM128 CCDC59 SF3A1 PLCXD3 CTRC PDCD4 UBE2Q1 RPL36A-HNRNPH2 ARL2BP UNC119B SUCO RNF139 DCTN4 PLD3 RIPK1 DPP9 TRIB1 NTAN1 SELL DNAJB9 KMT2C FCAR TUNAR SPAG9 BNIP3 CBL SESN1 ALDH18A1 ZNF891 TM9SF3 ERCC1 REG3A ANGPTL4 GPATCH4 MAK16 RBMS2 STON1 MYNN BBIP1 SMDT1 NOS1 ELOA POLR2H APH1A CDH12 FAM114A2 DSC2 MYOG ZFP36L1 KIT TTN JMJD6 GYG1 KCNRG CD244 ADIPOQ MGAT5 SPATA7 HIPK1 RBM12B MIDEAS TAF1D RBM42 RAVER1 SLC4A8 RINT1 CTR9 PRR5L ZNF28 RWDD4 REG1A CHD2 NBPF19 FOXP3 SLC26A11 TRNAU1AP UBE2E1 PPIF CRELD1 AOC1 CCDC170 SART3 GALNT11 ENPP3 EIF2A ZNF320 THUMPD1 PDE4D TRAPPC6A IL18RAP DDX1 SKP2 PTGES3L-AARSD1 GPR107 GTF2H5 BTBD10 TRIM44 DUS3L PHLDA3 FNBP1 OXNAD1 ZNF714 COL5A3 CD300A GPATCH2 PRKACB TSEN54 PBDC1 UCHL5 RORA PPP1R8 SMIM10L1 SYTL1 ASPA TBCC AS3MT KRCC1 ZSCAN2 SLC5A5 TSPYL2 CCR7 ARSD MARCHF7 HERC1 DUSP23 ZNF622 RPS6KA3 CCDC73 ATXN7L3 RBMS1 LHFPL5 SQLE CELF1 MRE11 SPP2 EIF2B5 COIL NR4A2 ZNF605 PHF8 NKG7 BBX CD3G GPBP1 CD101 CCDC88A PLEKHM1 WBP2NL KIF5B ING5 FGF5 CARD11 NBPF15 ANKHD1 INCA1 SSBP4 SKIL DTX1 MPC1 GATD1 DDX25 ESD CEP164 TMIGD2 NPIPB3 RABEPK TRIAP1 RBL2 ZDHHC5 FPGS ZNF562 HOXB13 MSH3 BMP3 ANXA1 LIME1 TADA2A TBC1D4 LEAP2 UBTF BAD SLC5A12 IFNGR1 ARAP2 CTDSP1 DENND5B BHLHE40 ZNF333 NBL1 USP36 TP53I11 DBNDD2 SMOC1 ZC3H15 ASTE1 ZBTB8B TMEM71 XPO7 SLC25A35 KMT2E HAS2 WDR19 MTO1 PRMT2 KLF6 MPHOSPH8 CAMLG MLST8 CD40LG THAP2 ARHGEF3 SMYD2 P3H3 ERBIN TMEM217 SHKBP1 TNPO3 ANXA2R AUNIP CYP3A4 SDHC USB1 ZFP36L2 OTUD7B GABRA2 MMS19 GFI1 SREBF1 SEC31A RNF169 EFR3A NBPF14 PLOD1 ZNF546 GK5 ANXA3 RFC2 ZFP91 TNKS2 LGALS9 PFKFB3 MAP3K2 LYRM4 CAPZB EPS15 HSP90AA1 CTSD TNFSF9 STK26 CAPG NCMAP ERMP1 MYH14 CD96 DNAJB2 NWD1 JUN KCNH6 UTRN PRELID3A EIF2B4 SPTY2D1 LEF1 SLK RTKN2 PTGER4 SPON1 KRT15 ATP2A3 NFASC KANSL2 OSBPL10 EHMT1 MINK1 CD8A ANAPC13 TADA3 SKI PER1 RBM8A PRR5 TIA1 SEPTIN2 ATMIN NOTCH2 SOS1 TGFBR2 SMUG1 ZNF418 DTX3 TTC8 SESN2 FOSB SLBP PELO ARHGAP27 LIMK2 AP3M1 POTEC SEL1L AKT3 BFAR CIC DNAJB1 ZNF7 WDR31 MED4 MYADM VWA7 NMT1 CHMP2B ACER3 MYO6 ZNF440 GPRC5A TMEM94 ZNF850 CD109 NR1D2 FSD2 MPST CCPG1 CHRNA7 FOS DNAJA1 FCHSD2 FAM227B TCF3 RABGGTA SIK1 ATP6V0A1 CA5A RASGRF2 MC2R HECTD1 SORL1 SPRY1 SRSF10 TNF ACD PDE4A AUTS2 LY6G5B TGFBR1 IKZF2 SLC25A41 PLPP1 SGSM3 VPS37B PNPT1 MUC20 RNF19B SLC7A6OS TM9SF1 TAF15 PLEKHD1 ATR DCTN2 DPP4 ABLIM1 OSBPL8 GPHRA EFCAB11 PGAP6 FASTK TIPARP LDLRAD3 H2AX PRR14L CDK10 TRAT1 ARHGAP35 CFAP70 LRPAP1 ZNF740 IQCF3 CCDC125 GPR65 CANT1 CCDC92 IGFBP3 ITGB7 GGNBP2 PAF1 LZTR1 ABCB1 GATA3 IVNS1ABP KLK10 MEIS2 IRAG1 ZNF48 ABCA1 EAF1 DRAM2 TRIM33 SLC61A1 EPAS1 HELZ PABIR1 ARL4A ARHGAP18 SENP6 PLPBP CDKN2D GPR34 BOLA2 TGFBI ZNF689 ITGA1 DEFA5 ARF3 AMD1 ISYNA1 MRPS35 KLHDC10 DNASE2 CHD1L COPS3 ANKRD36C RHOT1 JDP2 HMGA2 ZNF93 DICER1 LRRC51 PNP NCBP2AS2 ESYT2 CHRFAM7A DOCK11 HSPA1A LRRC37B GZMA KLF12 EVI5L CHERP MAP3K8 EYA3 HSPA9 MTG2 FGFR1OP2 TNS1 IFI44 PRELID3B RELT RABGGTB MTFP1 GADD45G IL7R FLRT2 ATF3 HIPK2 OTULINL TMEM239 CCL5 TP53RK GPX2 TTC19 PTGES RASSF8 GAB3 SLC38A7 TMEM109 TMX3 TANK ANKRD7 GADL1 KDM1A HMGCS1 CKLF-CMTM1 UAP1 DDX19B PLCG1 VAMP4 PRAP1 ELF3 SLC37A1 GRAP2 GSTT4 GALNT2 ST3GAL1 IL2RA CDH8 DKC1 HLA-DQB1 BCLAF1 DOP1A RAD1 DRG2 GCNT4 GLO1 ARCN1 ATG16L1 CHCHD3 GOLGB1
Column: uxad095_suppl_supplementary_table_s1.xlsx-IE_CD4CD8αα_vs_Treg-Differential_gene_expression_comparing_intraepithelial_CD4CD8αα_T-cells_with_Tregs_sorted_on_p-adjusted_value
Caption: Trm cells, although none of these genes have clear effector, regulatory, nor cytotoxic, functions (**Supplementary Table S1**)  Click here for additional data file

Genes (724): CYP3A4 UNC119B APH1A RBMS2 PDCL3 PPP3CC BFAR CAMLG RALGAPA1 IL2RA DCAF1 CDC50A IRAG2 SART3 ARAF IL18RAP MAP4 RPL36A-HNRNPH2 ZFP36L2 SKP2 CRELD1 ZNF154 MLF1 WDR31 PTBP3 FAM227B ZNF335 CCPG1 STAT4 KCNN3 ZNF440 SERTAD1 SDAD1 TNKS2 USB1 MPST MRPS35 KLK10 TANK GPX2 PDP2 IER5L WDR19 IL7R TMEM39A MMS19 PDXDC1 ANXA1 BNIP3 MYADM DNASE2 ITGA4 SMC1A AUNIP PPRC1 DDX19B HECTD1 RABEPK THOC1 STOM CELF1 ANKRD28 BMP3 LRPAP1 ZNG1C KLRB1 HSPA1A PRELID3B H1-10 LCOR AP3M1 REG1A ITSN2 LDLRAD4 CD8A AZI2 SDHC OTULINL ZNF689 IGSF9 COIL IFT81 FOSB LGALS9 LDLRAD3 SPTY2D1 CUL5 NBPF19 H2AX HERC1 ADGRE5 CCND3 OLFM4 FPGS DNAJB2 SELL CEBPD PLCB2 NBN PDE4A MINK1 TRAPPC6A CCR7 GABPA CEP164 MSH3 GYG1 PNP SLK DUSP23 TIGIT HELZ ARID4B CEBPZ USP24 JUN MAP3K4 RHOT1 UAP1 GPBP1 ITGB7 ELOA SKIL PDE4D EPHA10 AAK1 CELF2 ARF3 PRR5 PLPP1 GLO1 TTN PEX5L STK26 ATG16L1 FOXP3 NCBP2AS2 COL5A1 PHF8 TBC1D25 PPIG DUSP1 CD3G BHLHE40 TMEM128 BACE1 PFKFB3 TSEN54 OSBPL8 OLFML2A DENND5B WBP2NL EIF2B4 HDLBP SSBP4 SIK1 UBE2Q1 EIF2A REG3A NMT1 RBM42 MISP POLR3E IL6R DNAJC19 MAP3K2 ABCA1 ADPGK CSMD1 KIF5B TMEM94 EIF2B5 CD27 EHMT1 RTKN2 PTPN4 GATA3 ASTE1 FER CIC PLPBP POPDC2 ZNF891 FCHSD2 WWC1 MAP3K8 ANKHD1 FOS OSBPL10 ITGA1 LOC102724428 SUCLG2 TIPARP PLEKHD1 POTEC ZNF93 SLC60A1 PABPC3 SLC38A7 GPRC5A ITGB2 ERMP1 LHFPL5 GADD45G BAD CCL5 ZDHHC15 FGFR1OP2 RELT BOLA2 TRIM33 CDKN2D MTG2 UBTF IL4I1 BTBD10 C1orf52 TMEM109 NWD1 MED4 CAPN10 SCYL3 RGS2 ELL CCDC92 PGRMC2 ZNF217 NBPF14 NCMAP PLEKHA6 TUNAR WWOX FAM114A2 DTX3 PTGES3L-AARSD1 TBX3 RASSF8 SHKBP1 SENP6 PRMT9 PAQR7 ZFP36L1 PIK3AP1 ATP2A3 PTGER4 RASSF1 SUCO RFC2 GADL1 CHMP2B DKC1 TP53I11 ZNF7 TCF3 CHD1L MTFP1 DCXR CHRFAM7A DOCK10 MAK16 DCTN4 COL5A3 GZMA LRRC37B ATMIN CCDC59 TM9SF3 RPH3A RBMX GFI1 HSPA9 TBCC NOTCH2 DDX25 PIP4K2A HOXB13 CD244 TP53RK ITPRIP APOB TNFAIP3 GSTT4 DRG2 TM9SF1 AOC1 MYNN DPP9 ZFP91 TNPO3 VPS37B ABHD18 TMIGD2 EPAS1 CD83 CDK10 GCNT4 IVNS1ABP ZNF714 ZNF320 PBDC1 PLCG1 RABGGTA SORL1 CTDSP1 SMOC1 TSPYL2 RBMS1 CD40LG RORA SGSM3 SLC25A41 SLC26A11 ZSWIM4 TTC28 PAWR HEG1 PRKACB SPRY1 PLD3 CHRNA7 TTC19 KLF12 NR3C1 TMEM239 PRKD3 UBE2E1 SPP2 TP63 ZNF418 DSC2 UBAC2 DNAJA1 HMGA2 SYTL1 TNF DNAJB9 RSBN1 SQLE C16orf95 IL31RA PSPH GPR34 ABI3 SRD5A3 RPS6KA3 RABGGTB DIDO1 STMP1 HCFC1 RNF139 TBC1D23 ST3GAL1 TRAK2 NFKBIZ PLOD1 SOS1 TP53INP2 ABCB1 GALNT2 LTBR ARL4A TNS1 GPR65 DICER1 KCNH6 ANGPTL4 DEFA6 CDC42EP3 FSD2 CCDC170 PHC1 SGPP1 ZNF382 NFASC TTC8 EVI5L CD69 CDH8 MYO10 MYH14 AFG3L2 YPEL5 KANSL2 CCNT1 OXNAD1 RINT1 MIDEAS SLC7A6OS ASPA LEAP2 CD101 DUS3L PTK2B DCTN2 NBPF15 ARHGAP18 LRMDA P3H3 ZNF511 CARMIL2 TMX3 USP36 ARHGEF3 CD300E VPS26A RHEB MC2R FNBP1 SMUG1 PRR14L ZBTB21 EXOC8 GPATCH2 CAPZB ATF4 ZNF28 GPR107 MAN1A1 KRT18 GFPT2 SCML4 ZNF850 AMD1 RAD1 SP140 ZC3H15 TSC2 SRSF10 TAF1D CHD2 NOS1 CEP76 IKZF2 SPATA7 ZFAND2A LIME1 PTGES ZNF48 SLC4A10 STON1 FBXW7 CLDN4 AKAP10 CA5A GALNT11 CD300A CCDC73 GTF2H5 KDM1A CTR9 KMT2E HAS2 PGAP6 NR1D2 TADA3 GPR171 TGFBR1 LRRC51 ANXA2R JAML FASTK ABHD13 LEF1 POLR1G NIN SPAG9 HIPK1 EYA3 CDK17 IRGQ LIMK2 ATXN7L3 CAPG PAF1 TNFSF9 TNRC6C CHERP MYOG INPPL1 RNH1 GK5 GATD1 DPP4 STXBP5 PELO DBNDD2 MAB21L3 TENM4 ZBTB8B NKG7 CKLF-CMTM1 JMJD6 TGFBI TRIM44 AVL9 MYO9B ESD SLC25A35 L3MBTL4 ATR CST3 ZNF26 MTNAP1 ZSCAN2 FOXO3 ARHGEF7 SBDS SPON1 DMTF1 SESN2 TADA2A GAB3 HLA-DQB1 CCDC25 SLC35E1 SF3A1 ZNF622 GABRA2 KLHDC10 DNAJC1 COPS3 TMEM217 SLC37A1 M6PR ATF3 PLCXD3 FCAR SLC5A5 GPR55 USP46 P2RY8 BAIAP2 SREBF1 ARHGAP35 VAMP4 ESYT2 MRPL47 STMN3 UCHL5 PNMA1 DRAM2 GRAP2 RHNO1 EGR1 AKIP1 PACRGL ATP6V0A1 TRIB1 MAP1S SEC31A ZNF562 RALBP1 PPP1R8 TRAT1 OSTF1 MPHOSPH8 RWDD4 LZTR1 YTHDF3 TMEM71 DTX1 SLC61A1 DNAJB1 SLBP CARD11 NUP42 ING5 ZDHHC5 SEL1L PHLDA3 TSTD2 DOCK11 HMGN3 CBL GPATCH4 ARCN1 ACD ALDH18A1 MCL1 KIT RBL2 IFNGR1 TCTN2 IGFBP3 EFR3A ZNF605 OTUD7B CXADR DNPEP GNL3 PRELID3A SEPTIN2 EPS15 JDP2 INCA1 BDH1 SMAD7 DDX1 MYPN CCDC88A UNC80 BBX ANKRD7 ADAM8 MBP ABLIM1 RAVER1 ANAPC13 HSP90AA1 CYTH3 DUSP8 KSR2 ENPP3 PPIF MGAT5 CPNE3 GPHRA RNF19B CD96 MTO1 CD160 UTRN PDCD4 CAMK4 KLF6 PRAP1 BCL11B FGF5 AS3MT IRAG1 TIA1 ZNF461 ADIPOQ MEIS2 KMT2C ELF3 ZBTB7A PABIR1 SRRM4 TRIAP1 ANKRD36C P4HA1 TRNAU1AP RASGRF2 APOL3 RIPK1 DOP1A PPP6R3 ISYNA1 RBM12B LYRM4 ERBIN MLST8 SMYD2 PNPT1 APOBR TBC1D4 SLC4A8 ID2 ERCC1 ZNF740 AUTS2 PRMT2 INPP4B MRE11 BBIP1 ARSD THAP2 KRT15 KRCC1 CANT1 DUSP5 TNFRSF18 SESN1 TMEM123 IQCF3 RNF169 KCNRG NR4A2 CDH12 ARL2BP IFI44 CFAP70 HIPK2 CTSD ARID4A KCNJ6 ZNF333 EFCAB11 SPINK1 CEBPB CKLF TGFBR2 HMGCS1 CHCHD3 SMNDC1 TNFRSF4 EAF1 GOLGA4 KLHL20 GOLGB1 ACER3 ABCA7 SLC5A12 MYO6 ANXA3 BCLAF1 DEFA5 PER1 CTRC MPC1 MARCHF7 ZRANB2 ARAP2 XPO7 PPP1R3B THUMPD1 CD109 TOP1 ZNF708 FLRT2 POLR2H SKI PRR5L
Column: uxad095_suppl_supplementary_table_s1.xlsx-IE_CD4CD8αα_vs_Treg-Unnamed_1
Caption: Trm cells, although none of these genes have clear effector, regulatory, nor cytotoxic, functions (**Supplementary Table S1**)  Click here for additional data file

Genes (920): NCOR1 GFI1 ARHGEF12 MATR3 CAVIN1 ARID3B DEAF1 MGA SP1 AKAP17A SMARCE1 NFYA MRTFA NFYB SNRPD1 IKZF1 ARID4A KAT6B ASCC3 FOXK2 NPM1 GTF2I BTG1 ASCC1 PSIP1 NEIL2 HES1 NPAS3 ZNF384 ZNF107 POLR2G JMY CTR9 E4F1 TSC22D3 TAF6 BRCA1 ZFP36 YBX1 ESRRA RNF2 JARID2 GTF2E1 RNF14 UPF1 SOX4 C1D EEF1A1 HMG20B ZNF263 TGIF1 EAPP ONECUT3 TAF12 MTA2 NFKBIB RUNX1 SUPT7L NFE2L1 ID1 BACH2 ASXL1 DCP1A NAA15 CBX3 SNIP1 HMGN1 TOB1 POLR2E CUX1 GMEB1 NONO PPARGC1B HIF1AN SOX11 JUN SOS1 CNTRL TAF1 SALL4 CREB3 ZBED1 TOX4 SATB1 TCOF1 ZBTB17 ZFP91 SAFB2 FOXJ3 MTA3 TEAD3 MYB ATM KHDRBS1 SPIB ZNF451 IKZF3 SRRM1 GFI1B AEBP2 BBX ARID1B ZFPM1 FXR1 NOTCH2 DAZAP2 POLR2H HERPUD1 IRF1 SPEN TRIP6 CEBPZ STAT5B ARID1A RBM14 MNT NR3C1 ZNHIT3 ABT1 KDM4C ZBTB7B H2BC15 ZNF652 RFX1 SP2 ARID5A SMARCA2 RB1 GCM1 DDB1 TNFAIP3 ELF4 RUVBL1 MAPK1 WWTR1 L3MBTL2 FMR1 MECP2 ETS2 HDGF FOSB NEUROD2 ZNF197 TP53BP1 FOXN3 MLLT1 ILF3 ERCC6 HSF1 ZNF160 IFI16 AFF1 CREBBP EP400 RUNX2 MLXIP NFRKB PER1 TAF4 GTF3C5 TAF9B PYGO2 SNRPB DMTF1 NELFB RAX2 ZNF335 CRTC1 RFX3 NFIB TAF9 IKZF2 DNMT1 LDB1 EZH2 RBCK1 ZNF557 CBX6 COP1 EIF2AK2 PAX5 MYBL1 SOS2 TIMELESS PNRC2 SP3 SIRT2 MIS18BP1 GTF3C3 ENO1 ATF5 SP4 RB1CC1 RAI1 ZNF274 ZNF101 ATF6 URI1 CEBPD TRPS1 HMGXB4 MCM8 IRF9 TFDP2 CIC UBN1 SUPT5H THRAP3 MEIS2 SNAPC1 TAF1B PDCD11 NR6A1 LZTS1 BDP1 XRCC3 HMGB2 ELL TOE1 PIAS4 HMGN3 DEDD2 SMAD4 MCM6 MAFG TMF1 EZH1 HDAC7 UBE2K FOXK1 SKIL NFE2L3 TCF12 EYA3 RBM39 TRIM25 PIAS2 ELK3 GTF2A1 ZBTB33 TP53 ELF3 ATRX ZNF281 THAP7 HMG20A HINFP GTF2F1 SP100 HDAC2 E2F5 KLF12 BCL11A HTATIP2 BPTF CNOT4 ZNF439 NR1I3 IRF2 DTX1 HMBOX1 SRSF3 ATF4 ZNF224 MSC CTCF DNMT3A IVNS1ABP DR1 SF1 ASH1L GTF2A2 LEF1 SMAD7 NFATC2 ZHX1 CDCA7L HNF4A UHRF1 ZNF148 PLAGL2 HIPK2 MTF1 RERE NFYC HCFC1 GTF2F2 SSBP3 GTF2H1 TCF4 SP110 MED4 AK6 ZNF276 RFX5 MLXIPL ZMYND11 MSX1 HDAC10 ZNF354A POU2F3 KHSRP POLR3C BCLAF1 DDX54 ZNF587 ZBTB38 ZNF341 TARDBP DAXX CREB3L2 TSC22D4 EHMT1 VDR ARID5B KAT2B HDAC3 ZNF75A HOPX ZMYM2 TCF3 YEATS4 CLOCK NCOA2 FLI1 BRF1 HEXIM1 PCBD2 NR1D2 MAPK13 STAT6 TAX1BP3 NRBF2 ASB8 MEF2D TGFB1I1 POLR2D ARHGAP35 CTDP1 H2BC8 GABPA NRL POU6F1 RLF CRY1 MAPK14 TRIM27 TAF1L SMARCD2 ZDHHC7 PIAS3 NRIP1 SRSF8 CENPB PITX1 TRERF1 GATA3 MYBBP1A BRD8 SRSF2 LCOR SAP30BP PARN MED23 EPAS1 NFKBIZ FOXP1 SMAD2 SNAPC5 MEIS1 KLF10 ZNF675 NFE2L2 POLR2B DRAP1 MAF BAZ1B BCL6 ZBTB11 HMGA2 BMAL1 UIMC1 MED13 POU3F1 NR1D1 SNAPC2 SUPT3H ELK4 HMGA1 NCOA3 POLR2A SND1 YY1 KAT7 ATF3 RNPS1 SUGP1 HABP4 TRRAP ZNF398 EPC1 HCLS1 SKI RAD51B ANKS3 TCF20 SREBF2 CBX7 APBB2 MED12 ZNF383 JAZF1 PQBP1 AATF ZNF638 ZNF585B JUND PHB2 USF1 SUGP2 DPF2 CXXC1 ZNF426 PHF1 ZNF713 BMI1 BCL11B SUFU CEBPG SMAD1 RHOXF2 MED30 MED16 PTTG1 KLF3 ZNF44 REST GTF2IRD1 CREM PHF21A TLE5 SRSF9 KDM2A TRIP11 DMAP1 RBBP7 ZNF227 NFATC3 FOSL2 SRF SREBF1 TRIM28 RFX2 POLR1A ZNF581 UBP1 MED31 RNF19A RUVBL2 IRF4 GATAD2B TRIP4 PHF12 TBL1X ZNF592 TADA3 HNRNPAB ZNF33A WBP11 MBD3 EMX2 BRD1 ANKZF1 ELF2 MBD2 PRDM4 SMARCA5 MBD1 ZBTB7A JMJD1C TRIM24 AIP PKNOX2 MAFK XRCC6 ZNF143 ETV3 HIVEP1 POLR1C PATZ1 APEX1 TFDP1 GABPB1 ZNF639 USF2 TOX2 CREB1 MEF2A FOXO1 POLR1D HMGN2 IRF6 SMARCC1 TCF7 HLTF TLE3 NFAT5 XPC PLAG1 TCFL5 ZEB2 ZFHX3 GTF3C1 BACH1 AFF4 CEBPB HLF ZNF76 RBPJ DPF1 HNRNPK CREBZF TFAP4 PLRG1 XRCC5 DNAJC2 NAB1 SAP18 TAF11 PBX1 NFKB1 MED20 CERS2 POLR3A STAT1 STAT2 NCOA6 ELOC MAX SMARCA4 ETS1 SRSF5 ZNF282 KLF9 HIVEP2 HBP1 COPS2 SIRT7 PTEN NELFCD HNF1B PARP1 GTF3C4 NME1-NME2 KAT5 APC CTNNBL1 DLX6 MTA1 TRIM21 RBM7 CPEB1 IRF7 ARID4B MLLT6 GTF3A ARNT GCFC2 CDC5L PCBD1 NCOR2 GTF2E2 MED26 ZNF91 STAT5A ATF2 FUBP1 E2F3 FUS EP300 POLR1E CNOT6 BCL3 POLR1B NR2C1 ZNF24 NR1H2 HTATSF1 SNAPC3 RBL2 ASCC2 EGR1 TGIF2 DDX20 PAX6 PKNOX1 DDIT3 NFKBIA CTCFL E2F4 SNW1 HOXA5 YTHDC1 MYOG ERF IKBKB NEUROD1 BHLHE40 RORC ITGB2 PMS1 TBX21 SMAD3 CRX RYBP NAP1L4 PER2 ZNFX1 FOXP2 CITED2 LRRFIP1 SRSF10 PREB ALYREF MPHOSPH8 CCDC6 ANKRA2 HIC2 SIN3B MED14 VEZF1 NR4A1 TBR1 CNOT2 ID2 RING1 UBTF NF1 HDAC5 VHL EWSR1 SRCAP HELZ AHR CLASRP KDM5A PRDM16 SUPT4H1 TFCP2 NMI SFPQ RFC1 DHX38 RORA MEN1 SRSF6 ASB6 ATF7 IRF5 MMS19 ABTB1 TOPORS TRIM22 CSDE1 FOXP3 TFE3 TBPL1 ATF1 FXR2 SLC2A4RG ELF1 KDM4B PNN NFKB2 SFMBT1 ZHX2 NFIC BIN1 CNOT8 TRIM33 RNF4 PIAS1 EAF1 PURA ZNF655 THRA CTBP1 GTF3C2 MED27 CBX4 TAF10 TBP HNRNPR ARID3A MAPK3 SRSF1 HNF1A FOXO3 PPARD DDX5 POLR2J HNRNPD TFEB ETV5 TOP2B SIX4 SS18L1 SCAF1 ELL2 DOT1L BATF TAF7 EDF1 MED15 SMAD5 POU5F1 MXD4 CBX5 ZNF764 TBX19 FOXJ2 PRDM2 HDAC4 HIF3A COPS5 ZNF410 YAF2 SIN3A NSD1 POLR3H NSD2 MXI1 ANKRD6 CALCOCO1 DEK SLA2 SUZ12 RELA CHAF1A ZNF334 DBP RARA MDM4 MYC CBFB BAZ2B MED17 ZNF589 ZBTB32 RUNX3 JUNB ZNF8 CHD1 SAFB PWP1 MLLT10 SMURF2 ZBTB24 ING4 TCERG1 POLR2F IKBKG NR4A2 ESR2 TSC22D1 ZNF267 SOX13 RBL1 NR4A3 IGHMBP2 PBRM1 ZEB1 NR2C2 ZNF496 MRTFB MCM7 ZRANB2 ZFP36L1 POLR3D ECD MYCBP CIITA PHF10 MLLT3 ANKRD1 DEDD ZBTB3 DDB2 TSG101 NFATC1 RXRA BRWD1 APBB1 TIAL1 COIL PBXIP1 ATF7IP MED1 POLR3E HDAC1 GTF2B LBX2 GATAD2A ZNF136 ILF2 ELOA RELB SP140 MXD1 ZHX3 TCEA1 PAWR ESPL1 KLF15 MAZ STAT3 POU2F1 DENND4A PRDM1 ZNF689 CBFA2T2 TAF13 RLIM THRB BAZ1A TRIB3 MEIS3 SSBP4 SIM2 KAT6A ING1 FOXP4 EIF5B RNF141 PA2G4 WWP1 ETV7 ZDHHC6 TTF2 ZNF277 NKRF PML KLF2 HIF1A PAPOLA XBP1 HNRNPUL1 BLZF1 EED ORC2 SSRP1 NCOA5 ELOB CHD4 BTAF1 SIRT1 MED6 TAF15 POLR2I H2BC21 IRF8 ZNF593 MAML1 MCM3 LMO3 ZNF558 ASH2L SATB2 RBMX FUBP3 SERTAD2 BRD7 STAT4 HTT SUB1 ZNF382 ZBTB43 BARD1 ERCC3 CREB3L4 ZNF250 ZFX KDM5D RFX7 PLAGL1 SSB SERTAD1 NRF1 HSBP1 ZNF740 CNBP PRP4K IRF3 MED8 RBBP4 KDM5B SSBP2 BCOR H1-2 POLR2K HIVEP3 ZNF217 POU2F2 POLR2C MED21 HIC1 KLF6 ZFP64 NCOA4 SUPT16H MAFF NFX1 GTF2H3 SMARCC2 ZNF444 MCM5 ZSCAN21 PTMA SMAD9 LZTR1
Column: uxad095_suppl_supplementary_table_s3.xlsx-reg-Unnamed_1
Caption: value <0.1; text size represents the RegEnrich score; for both, larger indicates higher scores (**Supplementary Table S3**)  Click here for additional data file

Paper: PMC10719222 (part 2 of 2)
